Paper: PMC9732569
Gene lists read by software from the paper's tables and supplementary files (Rummagene). Names were converted to human gene symbols, whatever the organism studied; row order is not kept.

Column: DataSheet_1.docx-0-FDX1
Caption: total of 44 cuproptosis-related genes were extracted from known literature and are provided in **Supplementary Table S1**  Click here for additional data file
Genes (8): DLAT, CDKN2A, LIPT1, GLS, MTF1, DBT, DLD, LIAS

Column: DataSheet_1.docx-0-GCSH
Caption: total of 44 cuproptosis-related genes were extracted from known literature and are provided in **Supplementary Table S1**  Click here for additional data file
Genes (6): ATP7A, SLC31A1, ATP7B, DLAT, DLST, HSPA1A

Column: DataSheet_1.docx-0-PLOD1
Caption: total of 44 cuproptosis-related genes were extracted from known literature and are provided in **Supplementary Table S1**  Click here for additional data file
Genes (8): CISD1, PPAT, DNA2, NTHL1, GLRX5, POLE, DPYD, SDHB

Column: DataSheet_1.docx-0-ELP3
Caption: total of 44 cuproptosis-related genes were extracted from known literature and are provided in **Supplementary Table S1**  Click here for additional data file
Genes (6): ATOX1, SLC25A3, CDK5RAP1, SOD1, ISCA2, CCS

Column: DataSheet_1.docx-0-ULK1
Caption: total of 44 cuproptosis-related genes were extracted from known literature and are provided in **Supplementary Table S1**  Click here for additional data file
Genes (7): ABCB7, CMC1, SCO1, SCO2, SURF1, COA6, PDE3B

Column: DataSheet_1.docx-1-gene
Caption: total of 44 cuproptosis-related genes were extracted from known literature and are provided in **Supplementary Table S1**  Click here for additional data file
Genes (6): CMC1, CCS, SLC25A3, SDHB, CDKN2A, ULK1
